Paper: PMC13783794
Source: Rummagene, which extracts columns of genes from supplementary tables. Genes are given as human symbols even where the study used another organism, and not in the table's order.

Column: 12885_2026_16842_MOESM3_ESM.xlsx-post_RFA_Ca_vs_post_RFA_PCa-gene_id
Genes (28): ABRACL, ANAPC13, APOBEC3C, BPNT2, CCL19, CCL28, CTSC, DHDDS, EIF2S1, EMC4, FASTKD2, FHL1, HELQ, IFT172, MITD1, MT1A, MTCH2, NEDD9, PSMD3, RGS10, SEC14L2, SLC22A7, SMARCA4, TM4SF4, TSN, UBL7, WDR54, ZBTB48

Column: 12885_2026_16842_MOESM3_ESM.xlsx-post_RFA_Ca_vs_pre_RFA_Ca-gene_id
Genes (75): AGBL3, AGPAT1, ALG9, ANGPTL4, APOE, APOH, ATP5F1B, ATP5IF1, ATRAID, CCL2, CCNB1IP1, CD24, CD59, CDC37, CTNNA1, CYTH4, DEPP1, DHDDS, DPT, EEF1D, EIF1, ELF3, EMC4, ERICH5, ERV3-1, FAHD2A, FOLR1, FXR1, GNAI2, HMGCL, HS1BP3, HYLS1, IGBP1, INO80E, IRF3, LRP10, LSM7, MFSD12, MRPL43, MRPL55, MRPL57, MT1A, NAPA, NOC2L, OXA1L, PAM16, PHF3, PJA2, PKIB, PLA2G15, PRDX3, QARS1, RGS16, RMDN1, RPL13A, SLAMF8, SLC15A3, SLC9B2, SMIM20, SMN2, THSD4, TIPRL, TMEM53, TNFAIP8, TOMM20, TRIM5, TRMT1, TRUB1, TTC17, UGGT1, UGT1A3, WDR25, WDR55, WFDC2, ZNF880

Column: 12885_2026_16842_MOESM3_ESM.xlsx-pre_RFA_Ca_vs_pre_RFA_Pca-gene_id
Genes (27): ACAP1, AGT, B9D1, CCDC125, CD4, CFAP20, CLK3, CSNK1E, CYREN, DHRS12, GNL2, INIP, NAT9, NGRN, NHLRC3, NTAQ1, NTMT1, NUDT13, PJA2, PKIB, RHNO1, RRP36, SLC17A4, TAF8, TIMM50, TOMM20, ZC4H2

Column: 12885_2026_16842_MOESM4_ESM.xlsx-post_RFA_Ca_vs_post_RFA_PCa-gene_name
Genes (24): ASAH2B, CALCA, CD59, DEPP1, DYDC2, FCRLA, FGR, GLUD1, GTF2B, HMGCS2, LOXL4, MKI67, PLAAT3, POLD4, SCNM1, SCP2, SDHC, SLC30A10, SORBS1, SRP9, TM9SF3, TNFAIP8L2-SCNM1, VCL, WDR77

Column: 12885_2026_16842_MOESM4_ESM.xlsx-post_RFA_Ca_vs_pre_RFA_Ca-gene_name
Genes (17): ATF3, FCGR2A, FTH1, GLUD1, GTF2B, HIF1AN, LAD1, POLD4, PRDM2, SCNM1, SLC30A10, SLC37A4, SORBS1, SYF2, TNFAIP8L2-SCNM1, VCL, WDR77

Column: 12885_2026_16842_MOESM4_ESM.xlsx-pre_RFA_Ca_vs_pre_RFA_Pca-gene_name
Genes (15): CALCA, DEPP1, FCRLA, GMEB1, HSPB7, LOXL4, MMP12, PLA2G12B, RCSD1, SCP2, TAF10, TMEM258, VCL, WAC, WDR77

Column: 12885_2026_16842_MOESM5_ESM.xlsx-DEG_clusterGVis_olp_DET_cluster-SAE1
Genes (19): ARL14, CDC6, CDKN3, DEPP1, DUOX2, DYDC2, FCRLA, HMOX1, LAMP5, LRG1, MKI67, PDZK1IP1, PLA2G2A, RRM2, S100B, SCGN, SPINK1, TAF8, ZNF726
